Paper: PMC10806268 (part 98 of 167)
Source: Rummagene, which extracts columns of genes from supplementary tables. Genes are given as human symbols even where the study used another organism, and not in the table's order.

Column: mmc5.xlsx-h_all_v2022_1_Hs_symbols-Unnamed_326
Genes (593): ABCA3, ABL2, ACADL, ACOX1, ACP1, ACSL3, ACSL4, ADGRE2, ADIPOQ, ADIPOR1, AFMID, AGO2, AHR, AHSG, AIF1, AKAP5, AKR1C3, AKR1D1, AKT1, ALX4, ANK3, ANKRD53, ANO5, ANTXR1, ANXA2, ANXA8L1, APOBEC3A, AQP1, ARF6, ARHGEF18, ARMC5, ARSB, ASS1, ATOH1, ATP2B3, ATP5F1A, ATP5F1C, ATP6V0D1, ATP6V1C1, AZU1, B4GALNT1, BAG3, BAIAP2L1, BAK1, BAX, BCL2, BMI1, BMP1, BMP10, BMP2, BRINP1, BSG, BTAF1, C1QL4, C5AR2, C6orf89, CABP1, CALM1, CAMSAP3, CANX, CAPN2, CASC3, CASP8, CASR, CAV1, CC2D1B, CCDC39, CCL16, CCNG1, CD163, CD28, CD2AP, CD34, CD5L, CD74, CDC23, CDCA8, CDK5RAP3, CETN2, CHMP2B, CHMP3, CHRDL1, CLASP1, CLEC4A, CLIC3, CLSTN1, CNOT2, COL1A2, COMMD9, COX5A, CRHR1, CRIPTO, CXCR4, CXCR6, CXXC4, CYFIP2, CYP2W1, CYTH1, DCAF1, DCDC2, DCPH1, DDR2, DGKI, DHODH, DHX15, DKK1, DMRTA2, DNAJC3, DNMT3A, DPH3, DPYSL5, DRC4, DRD2, DUS1L, DUSP22, DYM, EDEM1, EFCAB9, EFNB1, EGLN3, EHD3, EIF2D, EIF3E, EIF4A3, EIF5, ELF5, ELL3, ENO2, ENPP3, ENTPD7, EPHB2, EPO, EPPIN, EPS15, ERBB4, ESR2, ETFB, ETV4, EXOSC10, EXOSC3, EXT1, EYS, F12, F2RL1, F2RL2, FABP3, FABP5, FASLG, FBXL17, FBXO10, FBXO25, FBXO9, FBXW8, FEZF1, FFAR3, FGB, FGF3, FGG, FLNA, FLOT2, FN1, FNBP1L, FNTA, FOLR1, FOXG1, FOXL2, FOXN1, FSCN2, FURIN, FUT7, FZD7, GABRR2, GCHFR, GCNT2, GDF1, GDF2, GFRA3, GGA1, GGNBP2, GGTLC1, GHRL, GHSR, GINS2, GIT1, GJA1, GNA14, GNB4, GOLGA1, GOLGA8Q, GPC3, GPER1, GPLD1, GPM6A, GPR137B, GPRASP3, GRIN1, GRIN2B, GRIN2C, GRIP2, GSN, GSTM3, GUCA2A, GYG1, H2AC8, H4C1, H4C7, HAND2, HERC4, HES1, HFE, HGS, HIP1R, HLA-A, HLA-DRA, HMOX1, HNF4A, HNRNPC, HNRNPU, HORMAD1, HOXA13, HOXD13, HPCA, HTR1B, HTR2B, HTR3A, HTT, IDH1, IFNA14, IFNA8, IFNB1, IFT25, IGSF9, IKBKE, IL12B, IL13RA2, IL1B, IL2, IL27RA, IL5RA, IL6R, IL7, INPP5F, INSIG1, INSIG2, IST1, ISY1, ITGA8, ITGB5, ITGB8, ITIH2, ITSN2, JAK2, JAK3, JPH2, KANK1, KAT6B, KATNBL1, KCNB2, KCNH7, KCNJ8, KCNK18, KIDINS220, KIF14, KIF22, KISS1, KLF10, KLF4, KRT10, KRT31, KRTAP19-7, L1CAM, LAMC2, LCN1, LEPR, LGMN, LIN28B, LONP1, LPXN, LRP5, LRRC4, LYN, MAP2K7, MAP3K5, MAP3K9, MAPK13, MAPK9, MAPKAPK3, MARCO, MARK1, MBIP, MCOLN1, MCOLN2, MCUB, MED14, METRN, MFRP, MICAL1, MKS1, MME, MMP14, MMP27, MNAT1, MOXD1, MTMR2, MTMR9, MTO1, MTOR, MTREX, MUSK, MYLK4, MYO3A, MZT1, NABP2, NCBP2, NCCRP1, NCK1, NCOA3, NDEL1, NDFIP1, NDUFA1, NDUFAF1, NDUFB10, NEFH, NFATC2, NFIB, NFRKB, NGEF, NIN, NLGN1, NLRP11, NLRP7, NOD2, NOTCH1, NPAS1, NPPA, NR0B2, NR5A2, NSD2, NTRK1, NTRK2, NUCKS1, NUP210, NXT1, OAT, OPN1MW, OPRL1, OR10AC1, OR11H4, OR14I1, OR1L1, OR4A5, OR6C2, OR7C1, OR8A1, OR8B3, OR8G3, OR8K5, ORC3, OSBP, OTP, OXSR1, P2RX7, PABPN1, PARP15, PAWR, PCDH8, PCK1, PCSK2, PCTP, PDE6A, PDGFRB, PDILT, PDK4, PER1, PGAM2, PGP, PHAX, PHF10, PHF24, PIEZO1, PIK3CA, PIK3CD, PIK3R2, PIP4K2C, PISD, PKD2L1, PLA2G12B, PLCD4, PLCL2, PLEKHJ1, PLXNA2, PMCH, POLRMT, PORCN, PPARG, PPL, PPP1R16B, PPP1R35, PPP2R5C, PPP3R1, PPP4C, PRKAA1, PRKCE, PRKDC, PRMT2, PRNP, PROK1, PRPS1L1, PRR5, PSMD2, PTPN2, PTPRC, PTPRD, PTPRN, PYDC1, RAPGEF6, RB1, RBM46, RBMXL3, RC3H2, RDM1, RDX, REC114, REEP3, RELB, RENBP, REST, RGS4, RHBDL3, RHOA, RHPN1, RIPK2, RNF186, RNF31, RNF4, RORA, RORB, RPE65, RPL11, RPP21, RPS3, RPTOR, RYK, S100A10, S1PR1, SAA1, SAP130, SCARB2, SCG5, SCN2B, SCN4A, SCN8A, SDHAF3, SEPTIN8, SERPINA5, SF3B1, SFMBT1, SFPQ, SFRP2, SGCE, SHH, SIN3A, SIPA1L2, SIRT1, SLC12A5, SLC14A2, SLC16A1, SLC16A3, SLC1A2, SLC22A1, SLC23A1, SLC24A2, SLC27A1, SLC29A2, SLC29A3, SLC2A10, SLC4A1, SLC7A1, SLC8A1, SLC8A2, SLC9A1, SMAD1, SMARCA4, SMG7, SMYD3, SNCA, SNX5, SOAT1, SORL1, SOX2, SP3, SPART, SPATA31E1, SPINK7, SPRED3, SPTBN2, SRC, SSH2, ST6GAL1, STK38L, STOM, STX11, STX8, STXBP1, SVIL, SYMPK, SYNJ1, SYT3, TACR1, TAP1, TAPT1, TARBP2, TBC1D10A, TBC1D17, TBC1D3, TBK1, TBP, TBX18, TBX2, TCAP, TCIM, TEKT2, TELO2, TEX12, TEX2, TFAP2B, TFR2, TGFA, TGFBR1, TGFBR2, THBS1, TIMP4, TMSB4X, TMSB4Y, TNFSF18, TOP2A, TOX3, TP53INP1, TPSAB1, TPTE2, TRA2B, TRIM21, TRIM68, TRMT13, TRPC4AP, TRPM4, TSPAN15, TUBB2B, TUBB8, TWF1, TWIST1, UBASH3B, UBE2F, UBE2G1, UBE2Z, UBE3C, UBQLN1, UCN, UFD1, UFL1, ULK1, ULK2, USP17L8, USP8, UTP25, UXT, VANGL2, VAV1, VEGFA, VNN1, VPS33B, WASL, WDPCP, WHRN, WIPI2, WNT11, WNT5A, XCL1, YIPF5, YWHAB, ZBTB39, ZC3H12A, ZCCHC8, ZDHHC7, ZFP41, ZG16, ZKSCAN5, ZNF25, ZNF438, ZNF470, ZNF580, ZNF639, ZWILCH

Column: mmc5.xlsx-h_all_v2022_1_Hs_symbols-Unnamed_327
Genes (586): A2M, A4GNT, AATF, ABCB10, ABCB11, ABCD1, ABCF2, ABL1, ABL2, ACKR3, ACP4, ACSL1, ACTR1B, ADGRG1, ADNP, AKAP5, AKT1S1, ANKFN1, ANO1, ANO8, ANO9, ANXA6, ANXA8, AP3B1, AP5S1, AP5Z1, APBA1, APC, APOA5, APOBEC3F, APOBR, APOE, APOF, APPL1, ARHGAP20, ARHGEF12, ARHGEF26, ASB2, ATF6, ATG12, ATG5, ATM, ATP1B4, ATP5MC2, ATP5MF, ATP6V1E1, ATP8A2, AVP, AXIN1, BAIAP2L2, BAMBI, BBS10, BBS7, BCL3, BDNF, BHLHE41, BMP10, BOLA3, BRAT1, BRCA1, BRCC3, C1QBP, C1RL, C5AR2, CABYR, CACNA1H, CACNG7, CALM2, CAPN5, CARD10, CASP9, CATSPERE, CAV1, CBFA2T3, CCDC186, CCDC88C, CCL4, CCN3, CCNH, CCR2, CCT6A, CD209, CD36, CD48, CD86, CDC25C, CDK4, CDK8, CDT1, CENPV, CFAP157, CFAP47, CFHR1, CHMP3, CHMP7, CHST11, CLCF1, CLEC4C, CLRN2, CLTCL1, CNOT3, COPRS, COPZ1, CTAG2, CUTA, CX3CL1, CXCR4, CYB5R3, CYP27C1, DBF4B, DCLK2, DCP2, DCTN3, DENND4C, DGCR8, DHX38, DIP2A, DISC1, DMAP1, DNAH1, DNAI1, DNAJC18, DNASE2B, DNTT, DRD4, DSEL, EFNA5, EFNB2, EGFR, EIF2AK2, EIF4E1B, EIF5A, EIF5B, EIF6, ELAPOR1, ELF3, ELF5, ELK1, ELK3, EMX1, EPHA5, EPHA8, EPHB3, ERBB2, EREG, ERN1, ESRRA, ETFDH, ETV5, EXOSC3, F2, F3, FABP5, FAM161A, FAM168A, FANCB, FASLG, FBP1, FBXO24, FBXO38, FBXO39, FBXO9, FFAR2, FGF1, FGF19, FGF4, FGG, FHL2, FKBP4, FLCN, FLNA, FNIP1, FOXF2, FSCN1, FTH1, FZD6, GABRA1, GAK, GATA4, GATA6, GCKR, GDF2, GIGYF2, GIP, GJB3, GJD2, GLG1, GNAT3, GNB2, GOLGA8O, GOPC, GPC3, GPD1, GPM6B, GPR162, GPR4, GRB7, GREM1, GRIA1, GRIN2A, GRIN2D, GRM1, GRM4, GSK3A, GSTM4, GUCA2B, H2AZ2, H4C14, H4C2, H4C4, HAMP, HBB, HES1, HEY1, HINFP, HIPK1, HLA-B, HLA-DRB1, HNRNPD, HOXA2, HOXD13, HPN, HRAS, HSPB1, HTR1D, HVCN1, HYCC1, IFNA10, IFNA16, IFNA6, IFNG, IFT22, IFT52, IL11, IL12RB1, IL15, IL2RA, IL6, IL6ST, IL9, INO80E, IRAK1, IREB2, ITIH3, ITM2C, ITPR2, JAK2, JAM3, JUP, KAT6B, KCNE2, KCNJ9, KCNQ1, KDM4A, KIT, KLF4, KLHL14, KLHL24, KMT5A, KRT12, KRT32, KRTAP20-1, LAMA2, LAMB1, LAMP3, LATS1, LATS2, LDLRAP1, LEF1, LGALS8, LGALS9, LGR5, LLGL1, LMOD3, LOXL3, LRWD1, LTB4R2, LY6G5B, MAFF, MAGED1, MAL, MAP2K7, MAP3K10, MAPK10, MAPK8IP3, MBP, MCU, MEOX2, MICAL1, MKNK2, MKS1, MMP15, MMP28, MOV10L1, MPP2, MPRIP, MRM1, MRPS2, MT3, MTA3, MTCH2, MTG2, MYO1C, MYOCD, NABP1, NAPSA, NAT10, NDFIP1, NDRG4, NDUFA2, NDUFC1, NEFH, NEFL, NELFA, NGF, NIBAN2, NKX2-1, NKX3-1, NLRC5, NOG, NONO, NPAS2, NPTN, NR4A1, NR4A3, NRBF2, NRBP2, NTF3, NTRK3, NTS, NUAK1, NUDT7, NUMA1, NUP210, OBSL1, OGT, OPRM1, OR10A7, OR11A1, OR2A12, OR2A25, OR5AU1, OR5K2, OR5T2, OR6C1, OR8A1, OSBP, OSBPL2, OSGEPL1, OSTN, P2RY1, PCK2, PCP4, PDE6C, PDGFD, PDPK1, PELI1, PF4, PGD, PGF, PHB1, PHF1, PIK3R1, PINK1, PIP5K1A, PITPNM3, PKD2L1, PLA2G12B, PLA2G6, PLCB1, PLCE1, PLEKHA4, PLEKHG2, PLPP4, PLPP7, PLXNB1, PNOC, POLR1F, POLR2D, POU4F1, PPARA, PPEF2, PPM1E, PPP1CA, PPP2R5D, PPP3R2, PRAMEF6, PRAMEF9, PRDX6, PRKAA2, PRKCD, PRKD2, PRKN, PRLR, PRNP, PRRT1, PRSS55, PSEN1, PSMB3, PSMD3, PSMD6, PSMG2, PTK2B, PTPN6, PTPRJ, PTPRN2, PVR, RAB11A, RAB11FIP5, RARS2, RASIP1, RASL11A, RBM8A, RELA, REST, RGCC, RGN, RGS7, RGS9BP, RIOK3, RIPK2, RNF113B, RNF144A, ROBO1, ROCK1, ROCK2, RORC, RP1, RPL23A, RPL26, RPS4Y1, RPS6KA1, RREB1, RSPO2, RUFY3, S1PR3, SAA1, SCAF4, SCGB1A1, SCIN, SCN4A, SCN4B, SCN9A, SDAD1, SEC16A, SEC61G, SECISBP2, SELENOT, SEMA3E, SEMA3F, SEMA3G, SEMA6A, SERINC4, SERPINB4, SERPING1, SFRP1, SGK1, SH2D2A, SHC3, SHCBP1, SHROOM2, SIAH2, SIRT7, SKA2, SKA3, SKI, SLC11A1, SLC16A2, SLC1A3, SLC22A13, SLC35B3, SLC39A10, SLC39A6, SLC4A11, SLC6A19, SLC7A5, SLC8A1, SLC8A3, SLC9A1, SLN, SMAD3, SMARCB1, SMC6, SNAPIN, SND1, SNX14, SNX4, SNX6, SOAT2, SOCS3, SOCS7, SORL1, SOX9, SP1, SPAST, SPHK1, SPINK1, SRC, SREBF1, SRGAP2, SRI, SRPX2, SRSF1, ST8SIA2, STAT5B, STAU1, STEAP2, STMN1, STOM, STS, SULT1E1, SUN1, SUV39H2, SVIL, SYN1, SYNJ2, SYT11, SYT12, TACR3, TAF9B, TAP2, TBX5, TCAF1, TENT5A, TEX11, TFRC, TGFA, TGFB2, TGFBR2, TH, THBS1, THBS4, THEMIS2, THY1, TLE5, TLR3, TMEM119, TMEM138, TMEM237, TMX4, TNC, TNF, TNFRSF8, TNNC1, TOP2B, TPCN2, TPSB2, TRIM43B, TRIML2, TRPC4AP, TSSK2, UGCG, USO1, USP17L7, USP44, USP8, USP9X, UVRAG, VAMP3, VASH2, VAV2, VEGFA, VPS11, VPS13A, WASF2, WDPCP, WNT1, WNT16, WNT3A, WNT4, WWOX, XBP1, XCL1, XKR5, XKR8, YBX2, YWHAZ, ZBTB1, ZBTB5, ZBTB7A, ZBTB7B, ZCCHC13, ZCWPW1, ZFP41, ZHX2, ZNF485

Column: mmc5.xlsx-h_all_v2022_1_Hs_symbols-Unnamed_328
Genes (593): AAGAB, AATF, ABCA2, ABHD6, ABL1, ABRAXAS1, ACAD8, ACADM, ACADVL, ACSL3, ACSL5, ACSS1, ACTB, ACTBL2, ACTR3, ACVR2A, ADAM12, ADAM17, ADAM32, ADCY3, ADIPOQ, AKT1, ALOX5AP, AMZ2, ANG, ANGPT4, ANGPTL3, ANO1, ANO10, ANXA3, AP2A1, APBA2, APOM, APPL2, AQP1, ARG1, ARGLU1, ARHGAP21, ARHGAP4, ARSD, ATP1A1, ATP2A1, ATP2B4, ATP5IF1, ATP6V0B, AUP1, AVEN, AXIN2, B3GNT7, B9D1, BAG3, BAX, BCAR3, BEND6, BEX3, BEX4, BLOC1S6, BMP2, BMP5, BMS1, BPNT2, BRCA1, BRCA2, BRF2, BST1, C3, CAMK4, CAMP, CAPRIN1, CASP3, CATSPER3, CATSPERD, CAV1, CAV3, CBX6, CCL2, CCL3L1, CCNK, CD320, CD36, CD38, CD81, CDC27, CDH22, CDK10, CDK14, CDK5RAP3, CDKL3, CDKL5, CEACAM1, CENPE, CEP63, CEP85, CERS6, CFAP157, CFHR2, CHRNA7, CIAO1, CILP, CLDN5, CLEC4D, CLEC4G, CLINT1, CLIP1, CLRN1, CLSTN2, CNOT6, CNOT9, COG3, COPG1, COQ4, COX18, CPAP, CRCP, CRTAM, CSKMT, CSPP1, CST7, CTTN, CWF19L1, CXCL12, CXCL9, CXCR4, DCLK1, DDRGK1, DDX39B, DDX46, DDX53, DENND4C, DHX57, DHX9, DIP2B, DMAC2, DOCK2, DOCK6, DSC2, DSCAM, DYNLT3, DYRK4, EDN1, EFNB3, EGF, EIF3H, ELANE, ELK1, ELK4, EN2, ENPP1, EPB41L5, EPHA1, EPHB1, EPHB2, EPHB3, EPHB4, EPS8, ERBB2, ERBB3, ESPL1, ESR2, ESRRB, ETV6, EXOSC4, EZR, F2, F2R, F7, FAH, FANCC, FAP, FAT1, FBXO44, FBXO8, FCN1, FER, FERMT3, FGF2, FGF5, FGL1, FHOD3, FLCN, FLNB, FLOT2, FMN1, FOXD4L1, FOXH1, FPR1, FUT7, FXN, FZD9, GABRA2, GALNT18, GALNT9, GAPVD1, GARS1, GAS6, GATA6, GBP1, GDF5, GDI1, GGNBP2, GIMAP5, GINS4, GJB2, GKAP1, GLI1, GNG12, GOLGA8B, GOLGA8H, GPR161, GPR18, GPR55, GPRC5B, GPX4, GRB7, GREM1, GRIA2, GRIN2B, GRK4, GRM5, GSK3B, GSTM5, GSX1, H2AB3, H2BC7, H3C10, HAP1, HAUS5, HCN1, HEY2, HIF1A, HJURP, HK2, HLA-DRB1, HLA-E, HLTF, HNRNPK, HNRNPU, HOXA7, HPGD, HRAS, HRG, HS6ST3, HSD11B1, HSD3B1, HSPA1L, HSPD1, HTR1E, HVCN1, HYAL1, IFNA13, IFNA17, IFNA8, IFNW1, IFT52, IGF1R, IL10, IL12A, IL13, IL15RA, IL2RB, IL2RG, IL33, IL6R, IL7R, INAVA, INSIG2, IRS2, IST1, ITGA2, ITIH4, ITM2A, ITM2C, ITPR3, KCNA5, KCNJ10, KCNK18, KDM5D, KIF20B, KLK13, KLRK1, KRAS, KRT13, KRT23, KRT33A, KRT77, KRTAP20-2, LAMA3, LATS1, LEF1, LHX1, LIF, LIN28A, LPGAT1, LPIN1, LRRC8A, LSM14A, LY6G6D, MAP2K6, MAP3K11, MAPK1, MARCKSL1, MBOAT7, MCF2, MCU, MEAK7, MEIOC, MIA3, MID1IP1, MLC1, MMAA, MMD2, MMP16, MMP3, MPC2, MSTO1, MT-ATP6, MTDH, MTFR1L, MTHFD1L, MTMR3, MTMR4, MTMR6, MTOR, MVP, MYLIP, MYO1E, N4BP1, NAGPA, NCF1, NCK2, NCS1, NDUFA13, NDUFA3, NDUFC2, NECTIN2, NEFL, NEK5, NETO1, NEUROD1, NFKBID, NGFR, NIBAN2, NLRP2B, NONO, NOS1AP, NOTCH1, NOX1, NPC1, NQO1, NR1D1, NR1D2, NR1H4, NR2E1, NREP, NSUN7, NTN3, NTRK3, NTSR1, NUGGC, NUP153, NUPR1, NUPR2, OR13J1, OR14A2, OR1E1, OR2A42, OR3A2, OR4F3, OR4M2, OR6C1, OR6C75, OR8H1, OTC, P2RX1, P2RX6, P2RX7, P2RY2, P2RY6, PAN2, PARP6, PARP9, PCK1, PCNP, PDGFA, PDSS2, PELI2, PER1, PF4V1, PFDN5, PGK1, PGR, PHB1, PHLPP1, PHRF1, PIANP, PIGO, PIGW, PIK3R2, PIK3R3, PILRB, PIN1, PINK1, PIP5K1A, PKD1L3, PKHD1, PLEKHA8, PLEKHG5, PLXNB3, PNRC2, POLR2G, POU4F2, PPM1F, PPP1CA, PRKAB1, PRLH, PRNP, PROX1, PRSS3, PSEN1, PSMD9, PSMF1, PTK2B, PTPN11, PTPRS, PYCARD, RAB11A, RAB38, RAB8A, RAB9A, RAG2, RANBP17, RASAL1, RASD2, RBBP7, RFPL1, RFX3, RGN, RGS10, RHBDD1, RHOB, RNF115, RNF40, ROBO2, RPL22, RPL24, RPS27L, RPS3, RPTOR, RRAS2, RRN3, RRP7A, RS1, RXRB, S100A9, S100P, SAR1A, SASS6, SAV1, SCARB1, SCMH1, SCN10A, SCN4B, SCN5A, SEH1L, SELENON, SEPTIN8, SERBP1, SETD2, SFTPD, SGMS1, SH3BP4, SHC4, SHH, SHISA7, SHISA8, SIK2, SIRT2, SIRT3, SIRT4, SIRT6, SKP1, SLC11A1, SLC17A1, SLC26A4, SLC2A8, SLC41A1, SLC44A1, SLC4A5, SLC5A3, SLC67A1, SLC8A3, SLC9A1, SLC9A3, SLPI, SMAD4, SNAP29, SNCA, SNX1, SNX5, SPAG17, SPATA31E1, SPINK1, SPINK2, SPPL2C, SRCIN1, SRD5A1, SREBF2, SREK1, SRF, SRPX2, SRRM2, SRSF2, SSH1, STAU2, STIL, STING1, STK11, STOML2, STX2, SUFU, SULT1A2, SYK, SYT11, TAGLN, TAPBP, TBX3, TCEAL9, TDRD6, TFB2M, TGFB1, TGFBR1, TGFBR3, TGM2, THOC1, THY1, TLR2, TLR4, TM4SF5, TMEM38B, TMEM59, TMSB10, TNF, TNFAIP6, TNFRSF11A, TNNT2, TP53, TP63, TRIM5, TRIM77, TRIP12, TRMT2B, TRPA1, TRPC4AP, TSPAN17, TUBGCP4, TXNDC15, UBE2G2, UBE2K, UBR5, UFL1, UMOD, UNC13D, UQCC2, USP17L24, USP3, USP46, USP7, VAPB, VAV1, VAX2, VCAM1, VIL1, VMA21, WDR33, WNK1, WNK4, WNT2, WNT8A, WRAP53, XCL2, XKR9, XRN1, YTHDF1, ZBTB1, ZBTB20, ZBTB9, ZDHHC18, ZDHHC8, ZHX2, ZMIZ1, ZNF365, ZNF451, ZYG11A

Column: mmc5.xlsx-h_all_v2022_1_Hs_symbols-Unnamed_329
Genes (591): ABCA12, ABCB10, ABCD1, ABCD3, ABHD17A, ACACB, ACE, ACSL1, ACSL4, ACTC1, ACVRL1, ADAMTS12, ADGRE2, ADNP, AFDN, AFF3, AGO2, AGT, AIFM1, AK4, AKT2, ALAD, ALPP, AMFR, ANGPT1, ANO5, ANOS1, ANPEP, APBB1, APOA1, APP, ARHGAP35, ARID1B, ARMC1, ARSL, ATG13, ATG16L1, ATG2B, ATP11A, ATP1A2, ATP2B4, ATP6V1A, ATP6V1G2, ATXN10, AZU1, B2M, B3GAT3, BACH1, BAD, BAG3, BAG4, BCAR1, BCL2, BCL6, BECN2, BID, BIRC2, BMP10, BMP3, BORA, BRCA1, BTBD6, BZW1, C1QBP, C1QC, C4A, CAB39, CALM3, CALML5, CAMP, CAPN2, CARD10, CASP10, CASP8AP2, CASQ2, CASS4, CAV2, CAV3, CBLB, CBLL1, CBX5, CCDC61, CCL2, CCL3, CCL3L3, CCL5, CCNG1, CD19, CD4, CD79A, CDC16, CDC42, CDC42SE2, CDC5L, CDC73, CDCA8, CDK1, CDK14, CDKL1, CDKL4, CELSR1, CER1, CFAP100, CFAP47, CHD7, CHMP1A, CHMP4A, CIAO2A, CLEC4E, CLIC4, CLIP3, CLOCK, CNTN5, COA3, COX16, CRYL1, CWC22, CXCR1, CYFIP1, CYP26B1, CYP26C1, CYRIA, DAGLA, DAPL1, DCAF8L2, DCHS1, DCTN4, DCXR, DDX4, DEPTOR, DGAT2, DHRS7B, DHX34, DHX36, DIO1, DIP2A, DLGAP2, DNAJA1, DNAJA3, DTNBP1, DUOX2, DYNC2I1, DYNC2LI1, DYNLT2, DYTN, ECEL1, ECRG4, EDN3, EGF, EGFR, EHMT1, EIF2B1, EIF6, ELAVL1, ELK1, ELK3, EML2, EN1, ENDOV, EOMES, EPHB2, EPHB6, EPS15, ERBB2, ERBB3, ERBB4, ESRRG, ETFA, F10, FAM3B, FBLN1, FBXL22, FBXO22, FBXO5, FBXO6, FCER1G, FCN2, FES, FGF1, FGF18, FGF19, FGF20, FGF3, FGF6, FGF7, FLCN, FOS, FOXC1, FOXD4L1, FOXF1, FOXF2, FOXG1, FOXO4, FPR2, FRMD7, FRRS1L, FXR2, FZD3, G6PD, GABRA3, GAL, GALNT11, GBP2, GBP7, GCNT4, GDNF, GDPD1, GJB5, GLI1, GLI2, GNB1, GPAT3, GPR137B, GPS2, GPSM2, GPSM3, GRAPL, GRHL2, GRHL3, GRIN2C, GRM2, GRWD1, GSTP1, GUCY1A2, GZMH, H2AC4, H3C2, H4C15, H6PD, HAMP, HAUS6, HAVCR2, HBP1, HCLS1, HCRT, HDAC7, HES6, HLA-E, HLA-G, HMGN3, HMMR, HNRNPA1, HOXB3, HPCA, HPN, HRH1, HSD11B2, HSD3B2, HSPA4, HTR1F, ID1, IFNA14, IFNA21, IFT54, IFT80, IFT81, IGBP1, IGF2, IKZF3, IL12A, IL12B, IL13, IL13RA2, IL27RA, IL2RG, IL4, IL6ST, INPPL1, INSIG2, INSL5, IPO5, ISLR2, ITPKA, JAK2, KANK1, KAT2B, KCNJ11, KCNQ4, KIF18A, KIF6, KIFC2, KIRREL1, KLC4, KLHL20, KLHL3, KLRC4, KMT2A, KRT14, KRT33B, KRTAP21-1, LAMP3, LAPTM4B, LARP7, LAT2, LGR4, LHX1, LIAT1, LIMK2, LITAF, LOX, LPA, LPIN3, LRRC32, LRRC8D, LYRM4, MACF1, MAFG, MAGEF1, MAGOHB, MAP2K6, MAP2K7, MAPK3, MBD5, MBTPS2, MCOLN1, MDK, MDM2, MECOM, MFSD2A, MLC1, MMP17, MMP7, MOS, MSTN, MT-ATP8, MT3, MTFR1, MTMR2, MYLIP, MYOC, NALCN, NDST3, NDUFA5, NDUFS1, NECTIN1, NEK3, NF1, NHERF2, NID2, NOL3, NOTCH2, NOTO, NPAS2, NPEPPS, NPHP1, NPPA, NPSR1, NPY, NR0B2, NR5A2, NSG1, NUP43, OBSL1, OR1C1, OR2T27, OR3A1, OR4E2, OR4F6, OR6B2, OR6C75, OR6C76, OR8K3, OR8U1, P2RX1, P2RX3, P2RX6, P2RY1, P2RY10, P2RY4, PAIP2, PARD3, PCDH12, PCGF2, PDCD4, PDCL3, PDE12, PDE5A, PDGFA, PDGFD, PDGFRA, PEMT, PGAM1, PGF, PGK2, PHB1, PHOX2B, PICK1, PIF1, PIM1, PINK1, PIP5K1A, PIP5K1B, PITHD1, PKNOX1, PLA2G1B, PLA2G2F, PLA2G3, PLAC8, PLAG1, PNPLA3, PON3, PPA2, PPARD, PPIA, PPP1R10, PPP1R14B, PPP2R5E, PPP3CA, PPP5C, PREX1, PRKAB2, PRKCA, PRKD1, PRMT2, PROX1, PSEN2, PSMD13, PSMD14, PTEN, PTK2B, PTPN5, PTPRC, PTPRJ, PURA, PXN, RAB23, RAB33A, RASA2, REC8, RFX5, RGS12, RGS5, RHOBTB1, RHOBTB3, RHOF, RHOG, RNF135, RNF215, ROBO1, ROR2, RPL21, RPL26, RPS27L, RPS6, RPTOR, RWDD1, RXRG, S100A7, SAA1, SAG, SALL2, SBDS, SCART1, SCN1B, SCN5A, SCN7A, SDE2, SEC62, SEMA3G, SEMA4A, SEPTIN8, SERPINA1, SERPINA6, SERPINF1, SESTD1, SGIP1, SGSM3, SH3BP5L, SH3KBP1, SHISA9, SHOX2, SHROOM4, SIRT1, SKP2, SLC10A2, SLC12A2, SLC12A8, SLC19A1, SLC25A31, SLC34A1, SLC35B3, SLC39A14, SLC44A5, SLC6A2, SLC7A5, SLC9A1, SLC9A2, SMAD3, SMAD6, SMO, SMTNL1, SNAP23, SNTA1, SNX2, SNX6, SOD1, SPATA24, SPATA31E1, SPHK1, SPIRE1, SPN, SRC, SRD5A2, SREBF1, SRF, SRGAP2C, SRP9, SRSF3, SRY, SS18L1, STAC2, STAU2, STEAP2, STOML2, STRN, STX17, STX7, STXBP1, STXBP4, SULT1A1, SULT4A1, SUN2, SUZ12, SYDE2, SYN1, SYNE2, TAL1, TCEA1, TCTN1, TENT2, TGFB2, TGFBR2, THOC1, THY1, TICRR, TLN1, TLR3, TMEM119, TMEM131L, TMEM33, TMEM67, TMEM88, TMSB15B, TMSB4X, TNFAIP6, TNFRSF9, TOP1, TPM1, TPM4, TRAF6, TRAPPC9, TRIM14, TRIM22, TRMT13, TRPC4, TRPV4, TRUB1, TSG101, TSSK4, TTC21B, TTLL13, TUBB, TUBB6, UBE2K, UBE2NL, ULK2, UMPS, UNC5B, USP17L5, VAMP2, VAPA, VGF, VPS18, VTN, VWA1, VWC2, WBP2, WNK2, WNK3, WNK4, WNT10B, WNT11, WNT2B, YBX2, YIPF7, ZBTB12, ZBTB49, ZBTB7A, ZFP36L1, ZNF365, ZNF449

Column: mmc5.xlsx-h_all_v2022_1_Hs_symbols-Unnamed_330
Genes (582): ABCA12, ABCF3, ABHD5, ABI3, ACE2, ACHE, ACLY, ACOT11, ACTC1, ADAMTS9, ADCY4, ADIPOQ, AIDA, AKR1C8, ALDH1A1, AMER2, ANGPT2, ANGPTL3, ANO6, ANTXR1, ANXA8, AP3B1, APEH, APOA4, APOD, APOL2, APP, ARC, ARF1, ARHGAP21, ARK2C, ARL2BP, ARPC5L, ARSF, ASPNAT, ATF5, ATG5, ATG9B, ATOH7, ATP1A3, ATP5MC3, ATP5MGL, ATP6V0A1, ATP6V0C, ATP6V1B1, AUTS2, BABAM1, BABAM2, BAX, BBC3, BBS4, BCCIP, BICRAL, BIRC7, BLOC1S6, BMI1, BMP10, BMP4, BMP6, BMPR1A, BRD4, BTRC, C1QTNF12, C4B, CABIN1, CACNG4, CALM2, CALN1, CAMKMT, CANX, CARD8, CASP1, CASP2, CAT, CAV3, CCL1, CCL19, CCL5, CCL7, CCN3, CD19, CD1D, CD274, CD40, CDCA8, CDH1, CDK15, CDK16, CDK5R1, CDKN2B, CDY2B, CEMIP, CEP55, CERS3, CFAP47, CHMP4C, CHORDC1, CLEC4F, CLEC5A, CLIC4, CLN8, CNTN2, COMMD9, CREG2, CRLF3, CSRP3, CWF19L2, CX3CL1, CXCL8, CXCR2, CYFIP1, DACT1, DCPS, DCTN1, DDR2, DHX29, DICER1, DISC1, DLAT, DLGAP1, DMRTA2, DNAI4, DNAJB2, DOT1L, DSG1, DST, DUSP1, DUSP16, DYNC1LI2, DYNLT1, EDNRA, EIF3H, EIF5A2, ELAPOR1, ELAVL4, ELK3, ELOVL4, EN2, EPHB3, EPHB4, EPO, ERBB2, ERBB3, ERBB4, EREG, ERN1, ETFB, ETS1, ETV2, EVX1, EXT1, FABP5, FAP, FBXL13, FBXL3, FBXO10, FBXO31, FBXO38, FBXO4, FBXW7, FCGR1A, FGF2, FGF4, FGF7, FGF9, FLNC, FLOT2, FOSL2, FOXD1, FOXG1, FTL, FUNDC2, FYN, GABRA4, GAPDHS, GARS1, GATA1, GBP3, GBX2, GCAT, GDF9, GFUS, GHRL, GHSR, GJC2, GLI2, GLI3, GLP1R, GOLGA2, GOLPH3L, GPKOW, GPX1, GPX4, GRB2, GRIN1, GRIN2D, GRM5, GSTT1, GUCA1A, GZMB, H2BC10, H3C13, H3C3, HAVCR2, HBEGF, HDAC2, HESX1, HEYL, HK1, HNMT, HOXB4, HP, HPCAL4, HPN, HRAS, HRH2, HSD11B2, HSD17B1, HSPA5, HSPB1, HTR2A, HTR3B, HTR3D, HYAL2, ICOSLG, ID1, ID2, IER3IP1, IFIH1, IFNA16, IFNB1, IFT25, IGF1, IGFBP1, IL12B, IL13, IL16, IL17A, IL18, IL4, IL4R, INTU, IRF7, ITPKB, IZUMO1, KARS1, KCNG2, KCNJ12, KCNQ4, KCNT2, KDM1B, KDM3B, KDR, KIAA0319, KIAA1210, KLHL10, KMT5B, KRT15, KRT34, KRTAP21-2, KSR1, LAMA5, LAMB4, LAMTOR4, LAX1, LBP, LDLRAD4, LIG1, LIMK1, LMTK2, LMX1A, LOXL1, LPAR2, LRP1, LRP4, LRRTM4, LRWD1, LTV1, MACROH2A1, MACROH2A2, MAGEL2, MAP1A, MAP1LC3A, MAP2K7, MAP9, MAPK15, MED24, MED29, METRNL, METTL14, MFF, MICAL2, MIER3, MKRN1, MLST8, MMP14, MMP19, MMP8, MOAP1, MON1A, MOV10, MPP1, MR1, MRPL37, MRPL47, MSN, MSTO1, MT-CO1, MTA3, MYH13, MYO15A, MYO1D, MYO6, MYOG, NAA80, NAAA, NAPA, NCK1, NCKAP1L, NCS1, NDNF, NDUFS2, NEO1, NEUROD6, NFATC4, NHERF1, NIM1K, NLGN3, NLRC3, NLRP6, NME9, NOC2L, NOG, NOMO1, NPAT, NPM1, NPPB, NPTX2, NR1D1, NR1H2, NR1H4, NR3C1, NR5A1, OLR1, OOEP, OR13C2, OR1L3, OR2F2, OR2T35, OR4C16, OR4E1, OR4F15, OR52K1, OR6C70, OR6C76, OR6K6, OR8J1, ORMDL3, OVOL2, P2RX3, P2RX4, P2RY6, PAH, PAK1, PARD6G, PARP9, PCDH12, PCID2, PDE12, PDE4B, PDE6B, PDGFB, PDLIM3, PEAK3, PGM1, PHEX, PHF6, PI4K2A, PICALM, PICK1, PIEZO2, PIK3C2B, PIK3C3, PIK3R5, PIN1, PIP4K2B, PITX2, PLA2G10, PLA2G3, PLA2G5, PLCB1, PLCD4, PLCG2, PLK1, PPM1D, PPP2R1A, PPP3CB, PPT2, PRCP, PRKACA, PRKCB, PRKCZ, PRMT2IP, PRNP, PSAP, PSEN1, PSMC3, PSMD4, PTEN, PTGER3, PTGES, PTK2B, PTN, PTPN22, PTPRC, PTPRJ, PTPRQ, PUS7, RAB27A, RAB3A, RAB3D, RAB9A, RAD1, RARA, RASAL2, RASL11B, RASSF10, RASSF2, RB1CC1, RBM19, RDX, RELN, RFXAP, RGS16, RGS2, RHOC, RLBP1, RNASEH2B, RNF113A, ROCK1, RPL27, RPL36, RPS3, RRN3, RRP8, RTN4, RUBCN, SAMM50, SCFD1, SCN7A, SCN8A, SCNN1B, SCTR, SDC1, SDE2, SEC24B, SEMA5A, SEMA7A, SENP5, SEPSECS, SEPTIN7, SERPINE2, SETDB2, SGPL1, SHH, SHROOM3, SLA2, SLC12A1, SLC12A9, SLC18A1, SLC1A1, SLC28A2, SLC35D3, SLC6A3, SLC6A4, SLC7A3, SLC9A1, SLC9A3, SLF1, SLIT2, SLK, SLN, SMAD7, SMARCA2, SMC1A, SMC3, SMDT1, SMOC2, SNAI2, SNX10, SNX12, SNX3, SP100, SPHK2, SPINK1, SPRR2A, SRD5A1, SRP14, SRP54, SRPK1, SRSF4, SSTR3, ST6GALNAC5, STAT1, STOML3, STPG4, STX7, STXBP2, SULT1A3, SULT4A1, SUMO1, SUPT20H, SYT11, SYT17, TACSTD2, TAF12, TAGLN3, TBC1D3F, TBCD, TBCEL, TEK, TENT4B, TET1, TET3, TGFBR2, TH, THEM5, THEMIS2, TIGIT, TIPE3, TM7SF2, TM9SF4, TMED7, TMEM38B, TMOD1, TNF, TNFRSF4, TNKS, TNNI3, TP53, TRAF6, TRIM21, TRIM32, TRIM61, TRIO, TRIP4, TRPM2, TSPAN6, TTBK1, TUBB, TUBB8B, UBE2K, UBOX5, UBR5, UCHL1, UCHL5, USP17L1, VAMP7, VASH2, VPS37C, WDR48, WEE2, WFS1, WHRN, WIPI1, WNT3, WNT3A, WNT4, WT1, XAF1, XRCC5, XRN1, YTHDF3, YY1, ZACN, ZC3H12A, ZC3H14, ZFP36L2, ZNF385A, ZNF622, ZNF830, ZSCAN25

Column: mmc5.xlsx-h_all_v2022_1_Hs_symbols-Unnamed_331
Genes (590): AACS, ACADL, ACHE, ACSL1, ACSL4, ACTA1, ACTG2, ACVR1, ADA2, ADAMTS3, ADGRA2, ADM2, ADORA3, AGPAT3, AIF1, AIFM1, AKT1, ALAS1, ALG14, ALOX15, ALOX5AP, ALS2, ANGPT2, ANKRD16, ANXA2, APBA3, APEX1, APOE, ARB2A, AREL1, ARF1, ARHGAP23, ARHGAP27, ARHGAP32, ARHGAP45, ARHGEF9, ARID2, ARL5B, ARL8B, ARMC1, ATF4, ATG16L1, ATP13A5, ATP2A2, ATP2B4, ATP6AP1, ATP6V1B2, ATP6V1F, ATRN, AURKA, AZU1, BACH2, BBS2, BBS4, BCAS3, BCDIN3D, BCL2L12, BECN1, BICD1, BIRC2, BLOC1S1, BMAL1, BMP10, BMP2, BMP5, BMP6, BORA, BPI, BRAF, BRCA2, BRD7, BRPF1, BTNL2, BZW2, C5, CA4, CABP2, CACNA2D3, CALM3, CAMK2A, CARTPT, CASP3, CASR, CATSPERZ, CAV1, CBR4, CBX5, CBX7, CCL11, CCL19, CCL21, CD34, CD36, CD38, CD3E, CD40, CD40LG, CD47, CDK1, CDKN2A, CELA2A, CENPQ, CEP55, CER1, CFAP69, CHEK1, CHMP5, CIAO1, CIDEB, CILK1, CKAP5, CLCF1, CLEC4G, CLIC4, CNPPD1, CORO1C, CRIM1, CRNN, CSH2, CSNK1G2, CXCL10, CYFIP1, DDB1, DDX25, DDX53, DDX60L, DET1, DHFR, DIP2A, DLD, DLG5, DMAP1, DND1, DNM3, DOC2B, DTYMK, DUSP3, E2F8, EDNRB, EEFSEC, EFNA2, EIF2AK4, ELK4, EN1, ENDOG, ENG, EP300, EPHA2, EPHB4, EPHB6, EPHX1, EPO, EPS8, EPX, ERBB4, ERCC2, ERCC6, ESR1, ETS2, EXOSC4, EXT1, EYA1, F2, FAAH, FABP5, FAT4, FBXO2, FBXO9, FBXW7, FER, FGF10, FGF13, FGF3, FGF5, FGF8, FH, FMN2, FMO1, FN1, FNIP2, FOSL1, FOXD1, FSCN1, FZD1, GAB1, GABBR2, GABRA5, GARNL3, GAS6, GBA1, GCA, GCH1, GCNT4, GDF10, GET3, GFPT1, GJA1, GLG1, GLI3, GLS2, GNAT1, GNAT2, GNG7, GOLT1B, GORASP1, GPATCH3, GPC3, GPR161, GPX4, GRAP2, GRIN2A, GRIPAP1, GRM1, GSK3A, GSK3B, GSTM2, GSTT2, GTF2F2, GUCY1A1, H2AC18, H3-4, H4C1, HACL1, HDAC4, HECW2, HEG1, HEPHL1, HES5, HEXA, HFM1, HLA-A, HLX, HMGB1, HNRNPU, HOOK3, HOPX, HOXB8, HRC, HS2ST1, HSD17B12, HSD17B2, HSP90AA1, HSPA1A, HSPA8, HTR1A, HTR2B, HTR3B, HYCC2, IBTK, ICAM1, ID2, ID3, IDO1, IFNA17, IFT172, IFT20, IFT81, IGF1R, IGF2, IGFBP2, IL12RB1, IL13RA2, IL18, IL1B, IL25, IL4R, IL5, IL9, IL9R, INTS3, IRGM, ISCU, ITGA11, ITPR1, JCAD, KAT2A, KCNAB3, KCNJ13, KIF21A, KLHDC10, KNG1, KRT16, KRTAP22-1, LAMB2, LAMTOR4, LATS2, LDLR, LEF1, LIG3, LIMK1, LIMS1, LIN7A, LMOD2, LOXL2, LRRC46, LRRC55, LSM1, LYAR, M6PR, MAG, MAP1B, MAP1S, MARCHF7, MAU2, MDFIC, METTL8, MFN2, MFSD2A, MKKS, MME, MMP9, MPHOSPH6, MRPL51, MT-CO2, MT4, MTCL1, MXRA7, MYH7B, MYOCD, MYOM1, NBR1, NCKAP1L, NCOR1, NDUFA6, NDUFS3, NEDD4, NEIL1, NFATC4, NGFR, NIN, NOD2, NPPA, NPY1R, NR5A1, NRCAM, NRP1, NUCLEOLIN, NUDT8, NUGGC, NUP58, NUP85, NUP98, OGT, OPHN1, OPRL1, OR10Q1, OR1L6, OR4A47, OR4C11, OR4D1, OR4N2, OR52A1, OR52I1, OR6C70, OR6X1, OR7G2, OR8U3, ORC6, OTUB1, OTUD6B, P2RX4, P2RX5, PACC1, PAK2, PAM, PANX2, PDE1C, PDE2A, PDGFRA, PDGFRB, PDILT, PDP2, PDXP, PER1, PFKFB1, PFN4, PHKA1, PHLDA1, PHLPP1, PHOX2A, PICALM, PIK3CA, PIK3CB, PIKFYVE, PIM3, PIN1, PIP4P2, PKD1, PKM, PLA2G3, PLA2G6, PLCB2, PLCZ1, PMS1, POC1B, PODXL, POLR2G, POMC, POPDC2, PPIA, PRDM1, PRDM16, PRDM9, PREPL, PRKAA1, PRKACB, PRKCD, PRMT2, PSMD7, PSME1, PTGER4, PTGS2, PTP4A1, PYGO1, RAB12, RAB1B, RAB23, RAB25, RAB34, RAB3B, RABGEF1, RABL3, RAC1, RAC2, RAD50, RAPGEF1, RASIP1, RBM24, RBM8A, RCAN1, RDH8, RETN, RGS2, RGS4, RIC8A, RILPL1, RNF212, RPE65, RPL10, RPL35A, RPL5, RPS23, RPS3, RUFY3, RXFP4, SANBR, SCIMP, SCN10A, SCN9A, SCNN1G, SDC2, SEC61A1, SELENOK, SELENOP, SEMA3F, SEMA5B, SEMA6D, SERPINB7, SERPINB9, SERPINH1, SFTPD, SH3BP5L, SHANK3, SIMC1, SIRT1, SKA1, SLA2, SLC12A2, SLC13A4, SLC18A2, SLC1A3, SLC22A13, SLC24A1, SLC28A1, SLC2A11, SLC35B4, SLC39A1, SLC39A12, SLC6A4, SLC9A5, SLFN11, SLIT1, SLIT2, SLITRK6, SLX4, SMARCA4, SMARCB1, SMPD1, SMURF1, SNAP25, SNCA, SNX5, SOCS1, SP8, SPAG1, SPAG8, SPHK1, SPHK2, SPI1, SPINK6, SPMAP2, SPOCK2, SPTBN1, SRD5A2, SRI, SRP19, SRP54, SRSF5, STAT3, STIL, STK26, STOML2, SUGP1, SULF1, SULT2A1, SYK, SYNPO2L, TAF1, TARS2, TBC1D19, TBC1D2, TBX5, TBXAS1, TCF21, TCF25, TERF1, TERF2, TET3, TEX15, TGFB1I1, THBS1, THBS2, THRB, TIPRL, TMC3, TMEM107, TMLHE, TMSB4X, TNF, TNFAIP6, TNFSF11, TNFSF12, TNFSF4, TOMM70, TP53INP1, TPCN2, TPT1, TRIM25, TRIM37, TRIM5, TRIM67, TRIM75, TRPV2, TRPV6, TSC1, TSSK2, TTC7A, TTK, TUBA8, TUBB2A, TYRO3, TYROBP, UBASH3B, UNC5B, UPF1, UQCC6, UQCRC2, USF1, USP12, UTRN, VAMP2, VIL1, VPS25, VPS33B, VWC2, WHR1, WHRN, WNT16, WNT3A, WNT9A, XBP1, XKR6, YBX1, YES1, ZFP36, ZG16, ZNF366, ZNF396, ZNF706, ZNHIT3
